Source: Rummagene, which extracts columns of genes from supplementary tables. Genes are given as human symbols even where the study used another organism, and not in the table's order.

Genes (22): BACH2, C1QTNF6, CASP7, CD44, CD80, CLNK, GZMB, IFIH1, IKZF4, IL2RA, LPP, MC1R, PTPN22, RERE, SH2B3, SLA, SMOC2, TICAM1, TOB2, TYR, UBASH3A, ZMIZ1
Column: fgene-07-00003.nxml--Reported_Gene_s
Caption: Table **2**  Vitiligo risk loci involved in pathways and shared with other autoimmune diseasesHLA regionPTPN22IFIH1CLNKBACH2BTNL2CCR6SLAIL2RACXCR5SH2B3IKZF4UBASH3AFGFR1OPZMIZ1OCA2GZMBSLC29A3CASP7LPPC1QTNF6SMOC2

Genes (12): BACH2, BTNL2, CASP7, CCR6, CLNK, CXCR5, IKZF4, IL2RA, OCA2, SH2B3, SLA, UBASH3A
Column: fgene-07-00003.nxml--Genes

Paper: PMC4740779
